Paper: PMC10229596
Gene lists read by software from the paper's tables and supplementary files (Rummagene). Names were converted to human gene symbols, whatever the organism studied; row order is not kept.

Column: 41598_2023_Article_35973.nxml--Statistical-method
Caption: estimate genetic affinity among goat groups, we used different analysis methods (Figs. 1 and **2**)  Identified genes applying two approaches (FST and log2 θπ ratio) affective on milk trait in European dairy goatsFST (top 1%)-pi (top 1%)IL20RAVPS13CNCAM2TMPRSS15TRNAC-ACATRNAR-UCUTRNAS-GGAFST (top 1%)RBMS3LPLP4HTMCCDC152CSN3ZC3H18SOSTDC1WDR70SREBF1pi (top 1%)LEPRB4GALT1RBM19ABCG2
Genes (17): ABCG2 VPS13C P4HTM NCAM2 B4GALT1 TMPRSS15 CSN3 ZC3H18 WDR70 LEPR RBMS3 CCDC152 SREBF1 SOSTDC1 LPL IL20RA RBM19
